Paper: PMC11735403 (part 4 of 5)
Gene lists read by software from the paper's tables and supplementary files (Rummagene). Names were converted to human gene symbols, whatever the organism studied; row order is not kept.

Column: 41588_2024_2014_MOESM3_ESM.xlsx-10_WNT_GISTIC_del-1p32_3
Genes (1938): AADACL3 AADACL4 ABCA4 ABCB10 ABCD3 ABL2 ACADM ACAP3 ACBD3 ACBD6 ACKR1 ACOT11 ACOT7 ACP6 ACTA1 ACTL8 ACTN2 ACTRT2 ADAM15 ADAM30 ADAMTS4 ADAMTSL4 ADAR ADCY10 ADGRB2 ADGRL2 ADGRL4 ADIPOR1 ADORA1 ADORA3 ADPRS ADSS2 AGBL4 AGL AGMAT AGO1 AGO3 AGO4 AGRN AGT AGTRAP AHCTF1 AHCYL1 AHDC1 AIDA AIM2 AIRIM AJAP1 AK2 AK4 AK5 AKIRIN1 AKNAD1 AKR1A1 AKR7A2 AKR7A3 AKR7L AKT3 ALDH4A1 ALDH9A1 ALG14 ALG6 ALPL ALX3 AMIGO1 AMPD1 AMPD2 AMY1A AMY1B AMY1C AMY2A AMY2B ANGEL2 ANGPTL1 ANGPTL3 ANGPTL7 ANKRD13C ANKRD34A ANKRD35 ANKRD45 ANKRD65 ANP32E ANXA9 AP4B1 APCS APH1A APOA2 APOBEC4 AQP10 ARF1 ARHGAP29 ARHGAP30 ARHGEF10L ARHGEF11 ARHGEF16 ARHGEF19 ARHGEF2 ARID1A ARID4B ARL8A ARMH1 ARNT ARPC5 ARTN ARV1 ASAP3 ASB17 ASH1L ASPM ASTN1 ATAD3A ATAD3B ATAD3C ATF3 ATF6 ATG4C ATP13A2 ATP1A1 ATP1A2 ATP1A4 ATP1B1 ATP2B4 ATP5IF1 ATP5PB ATP6V0B ATP6V1G3 ATP8B2 ATPAF1 ATXN7L2 AUNIP AURKAIP1 AVPR1B AXDND1 B3GALNT2 B3GALT2 B3GALT6 B4GALT2 B4GALT3 BARHL2 BATF3 BCAN BCAR3 BCAS2 BCL10 BCL2L15 BCL9 BEND5 BEST4 BGLAP BLZF1 BMP8A BMP8B BNIPL BOLA1 BPNT1 BRDT BRINP2 BRINP3 BROX BSDC1 BSND BTBD19 BTBD8 BTF3L4 BTG2 C1QA C1QB C1QC C1QTNF12 C1orf105 C1orf115 C1orf116 C1orf122 C1orf141 C1orf146 C1orf159 C1orf162 C1orf174 C1orf185 C1orf198 C1orf21 C1orf210 C1orf216 C1orf226 C1orf35 C1orf50 C1orf52 C1orf53 C1orf54 C1orf56 C1orf74 C1orf87 C1orf94 C2CD4D C4BPA C4BPB C8A C8B CA14 CA6 CACHD1 CACNA1E CACNA1S CACYBP CADM3 CALML6 CAMK1G CAMK2N1 CAMSAP2 CAMTA1 CAP1 CAPN2 CAPN8 CAPN9 CAPZA1 CAPZB CASP9 CASQ1 CASQ2 CASZ1 CATSPER4 CATSPERE CC2D1B CCDC163 CCDC17 CCDC18 CCDC181 CCDC185 CCDC190 CCDC24 CCDC27 CCDC28B CCDC30 CCN1 CCNL2 CCSAP CCT3 CD101 CD160 CD164L2 CD1A CD1B CD1C CD1D CD1E CD2 CD244 CD247 CD34 CD46 CD48 CD52 CD53 CD55 CD58 CD5L CD84 CDA CDC14A CDC20 CDC42 CDC42BPA CDC42SE1 CDC7 CDC73 CDCA8 CDCP2 CDK11A CDK11B CDK18 CDKN2C CELA2A CELA2B CELA3A CELA3B CELF3 CELSR2 CENPF CENPL CENPS-CORT CEP104 CEP170 CEP350 CEP85 CEPT1 CERS2 CFAP107 CFAP126 CFAP141 CFAP144 CFAP276 CFAP45 CFAP57 CFAP74 CFH CFHR1 CFHR2 CFHR3 CFHR4 CFHR5 CGN CHD1L CHD5 CHI3L1 CHI3L2 CHIA CHIT1 CHML CHRM3 CHRNB2 CHTOP CIART CIMAP2 CIMAP3 CIROZ CITED4 CKS1B CLCA1 CLCA2 CLCA4 CLCC1 CLCN6 CLCNKA CLCNKB CLDN19 CLIC4 CLK2 CLSPN CLSTN1 CMPK1 CNIH3 CNIH4 CNKSR1 CNN3 CNR2 CNST CNTN2 COA6 COA7 COG2 COL11A1 COL16A1 COL24A1 COL8A2 COL9A2 COLGALT2 COP1 COPA COQ8A CORT COX20 CPLANE2 CPT2 CPTP CR1 CR1L CR2 CRABP2 CRB1 CRCT1 CREB3L4 CREG1 CRNN CROCC CRP CRTC2 CRYBG2 CRYZ CSDE1 CSF1 CSF3R CSMD2 CSRP1 CTBS CTH CTNNBIP1 CTPS1 CTRC CTSE CTSK CTSS CTTNBP2NL CYB561D1 CYB5R1 CYB5R5 CYP2J2 CYP4A11 CYP4A22 CYP4B1 CYP4X1 CYP4Z1 CZIB DAB1 DAP3 DARS2 DBT DCAF6 DCAF8 DCDC2B DCLRE1B DCST1 DCST2 DDAH1 DDI2 DDOST DDR2 DDX20 DDX59 DEDD DEGS1 DENND1B DENND2C DENND2D DENND4B DEPDC1 DESI2 DFFA DFFB DHCR24 DHDDS DHRS3 DHX9 DIO1 DIPK1A DIRAS3 DISC1 DISP1 DISP3 DLGAP3 DMAP1 DMBX1 DMRTA2 DMRTB1 DNAH14 DNAI3 DNAI4 DNAJB4 DNAJC11 DNAJC16 DNAJC6 DNAJC8 DNALI1 DNASE2B DNM3 DNTTIP2 DOCK7 DPH2 DPH5 DPM3 DPT DPYD DR1 DRAM2 DRAXIN DRC8 DSTYK DTL DUSP10 DUSP12 DUSP23 DVL1 DYNLT4 DYNLT5 DYRK3 E2F2 EBNA1BP2 ECE1 ECHDC2 ECM1 EDARADD EDEM3 EDN2 EEIG2 EFCAB14 EFCAB7 EFHD2 EFNA1 EFNA3 EFNA4 EGLN1 EIF2B3 EIF2D EIF3I EIF4G3 ELAPOR1 ELAVL4 ELF3 ELK4 ELOA ELOVL1 EMC1 ENAH ENO1 ENSA ENTREP3 EPB41 EPHA10 EPHA2 EPHA8 EPHB2 EPHX1 EPHX4 EPRS1 EPS15 EPS8L3 ERI3 ERICH3 ERMAP ERO1B ERRFI1 ESPN ESRRG ETNK2 ETV3 ETV3L EVA1B EVI5 EXO1 EXO5 EXOC8 EXOSC10 EXTL1 EXTL2 EYA3 F11R F13B F3 F5 FAAH FAAP20 FABP3 FAF1 FAM110D FAM131C FAM151A FAM163A FAM167B FAM177B FAM20B FAM43B FAM76A FAM78B FAM89A FASLG FBLIM1 FBXO2 FBXO28 FBXO42 FBXO44 FBXO6 FCAMR FCER1A FCER1G FCGR1A FCGR2A FCGR2B FCGR2C FCGR3A FCGR3B FCMR FCN3 FCRL1 FCRL2 FCRL3 FCRL4 FCRL5 FCRL6 FCRLA FCRLB FDPS FGGY FGR FH FHAD1 FHL3 FIRRM FLAD1 FLG FLG2 FLVCR1 FMN2 FMO1 FMO2 FMO3 FMO4 FMO5 FMOD FNBP1L FNDC10 FNDC5 FNDC7 FOXD2 FOXD3 FOXE3 FOXJ3 FPGT FPGT-TNNI3K FRRS1 FSAF1 FUBP1 FUCA1 FYB2 G0S2 GABPB2 GABRD GADD45A GALE GALNT2 GARIN4 GATAD2B GBA1 GBP1 GBP2 GBP3 GBP4 GBP5 GBP6 GBP7 GCLM GCSAML GDAP2 GFI1 GGPS1 GIPC2 GJA4 GJA5 GJA8 GJA9 GJB3 GJB4 GJB5 GJC2 GLIS1 GLMN GLMP GLRX2 GLUL GMEB1 GNAI3 GNAT2 GNB1 GNG12 GNG4 GNG5 GNL2 GNPAT GOLPH3L GOLT1A GON4L GORAB GPA33 GPATCH2 GPATCH3 GPATCH4 GPBP1L1 GPHRA GPHRB GPN2 GPR137B GPR153 GPR157 GPR161 GPR25 GPR3 GPR37L1 GPR52 GPR61 GPR88 GPSM2 GPX7 GREM2 GRHL3 GRIK3 GSTM1 GSTM2 GSTM3 GSTM4 GSTM5 GTF2B GUCA2A GUCA2B GUK1 H2AC18 H2AC19 H2AC20 H2AC21 H2AC25 H2BC18 H2BC21 H2BC26 H3-3A H3-4 H3C13 H3C14 H3C15 H4C14 H4C15 H6PD HAO2 HAPLN2 HAX1 HCN3 HCRTR1 HDAC1 HDGF HEATR1 HECTD3 HENMT1 HES2 HES3 HES4 HES5 HEYL HFM1 HHAT HHIPL2 HIPK1 HIVEP3 HJV HLX HMCN1 HMGB4 HMGCL HMGCS2 HMGN2 HNRNPCL1 HNRNPR HNRNPU HOOK1 HORMAD1 HP1BP3 HPCA HPCAL4 HPDL HRNR HS2ST1 HSD11B1 HSD17B7 HSD3B1 HSD3B2 HSPA6 HSPB7 HSPG2 HTR1D HTR6 HYI IARS2 IBA57 ICMT ID3 IER5 IFFO2 IFI16 IFI44 IFI44L IFI6 IFNLR1 IFT25 IGFN1 IGSF21 IGSF3 IGSF8 IGSF9 IKBKE IL10 IL12RB2 IL19 IL20 IL22RA1 IL23R IL24 IL6R ILDR2 ILF2 INAVA INKA2 INPP5B INSL5 INSRR INTS11 INTS3 INTS7 IPO13 IPO9 IQCC IQGAP3 IRF2BP2 IRF6 ISG15 ISG20L2 ITGA10 ITGB3BP ITLN1 ITLN2 ITPKB IVL IVNS1ABP JAK1 JMJD4 JTB JUN KANK4 KAZN KCNA10 KCNA2 KCNA3 KCNAB2 KCNC4 KCND3 KCNH1 KCNJ10 KCNJ9 KCNK1 KCNK2 KCNN3 KCNQ4 KCNT2 KCTD3 KDF1 KDM1A KDM4A KDM5B KHDC4 KHDRBS1 KIAA0040 KIAA0319L KIAA1614 KIAA2013 KIF14 KIF17 KIF1B KIF21B KIF26B KIF2C KIFAP3 KIRREL1 KISS1 KLF17 KLHDC7A KLHDC8A KLHDC9 KLHL12 KLHL17 KLHL20 KLHL21 KLHL27 KMO KNCN KPLCE KPNA6 KPRP KRTCAP2 KTI12 KYAT3 L1TD1 LAD1 LAMB3 LAMC1 LAMC2 LAMTOR2 LAMTOR5 LAPTM5 LAX1 LBR LCE1A LCE1B LCE1C LCE1D LCE1E LCE1F LCE2A LCE2B LCE2C LCE2D LCE3A LCE3B LCE3C LCE3D LCE3E LCE4A LCE5A LCE6A LCK LDLRAD1 LDLRAD2 LDLRAP1 LEFTY1 LEFTY2 LELP1 LEMD1 LENEP LEPR LEPROT LGALS8 LGR6 LHX4 LHX8 LHX9 LIN28A LIN9 LINGO4 LIX1L LMNA LMO4 LMOD1 LMX1A LPAR3 LPGAT1 LRIF1 LRIG2 LRP8 LRRC38 LRRC39 LRRC40 LRRC41 LRRC42 LRRC47 LRRC52 LRRC7 LRRC71 LRRC8B LRRC8C LRRC8D LRRIQ3 LRRN2 LSM10 LTAP1 LURAP1 LUZP1 LY9 LYPLA2 LYPLAL1 LYSMD1 LYST LZIC MAB21L3 MACF1 MACO1 MAD2L2 MAEL MAGI3 MAGOH MAN1A2 MAN1C1 MANEAL MAP10 MAP1LC3C MAP3K6 MAP7D1 MAPKAPK2 MARCKSL1 MARK1 MASP2 MAST2 MATN1 MCL1 MCOLN2 MCOLN3 MDM4 MEAF6 MECR MED18 MED8 MEF2D MEGF6 METTL13 METTL18 METTL25B MEX3A MFAP2 MFN2 MFSD2A MGST3 MIA3 MIB2 MICOS10 MICOS10-NBL1 MIER1 MIGA1 MIIP MINDY1 MIXL1 MKNK1 MLLT11 MMACHC MMEL1 MMP23B MNDA MNMIP1 MOB3C MORN1 MOV10 MPC2 MPL MPZ MPZL1 MR1 MROH7 MROH9 MRPL20 MRPL24 MRPL37 MRPL55 MRPL9 MRPS14 MRPS15 MRPS21 MRTO4 MSH4 MSTO1 MTF1 MTF2 MTFR1L MTHFR MTMR11 MTOR MTR MTX1 MUC1 MUL1 MUTYH MXRA8 MYBPH MYBPHL MYCBP MYCL MYOC MYOG MYOM3 MYSM1 NADK NASP NAV1 NAXE NBL1 NBPF1 NBPF10 NBPF11 NBPF14 NBPF15 NBPF3 NBPF4 NBPF6 NBPF9 NCDN NCF2 NCMAP NCSTN NDC1 NDUFS2 NDUFS5 NECAP2 NECTIN4 NEGR1 NEK2 NEK7 NENF NES NEXN NFASC NFIA NFYC NGF NHLH1 NHLH2 NHSL3 NIBAN1 NID1 NIPAL3 NIT1 NKAIN1 NLRP3 NME7 NMNAT1 NMNAT2 NOC2L NOL9 NOS1AP NOTCH2 NPHP4 NPHS2 NPL NPPA NPPB NPR1 NR0B2 NR1I3 NR5A2 NRAS NRDC NSL1 NSUN4 NT5C1A NTMT2 NTNG1 NTPCR NTRK1 NUAK2 NUCKS1 NUDC NUDT17 NUF2 NUP133 NUP210L NVL OAZ3 OBSCN ODF2L ODR4 OLFM3 OLFML2B OLFML3 OMA1 OPN3 OPRD1 OPTC OR10J1 OR10J5 OR10K1 OR10K2 OR10R2 OR10T2 OR10X1 OR10Z1 OR11L1 OR13G1 OR14A16 OR14C36 OR14I1 OR1C1 OR2AK2 OR2B11 OR2C3 OR2G2 OR2G3 OR2G6 OR2L13 OR2L2 OR2L3 OR2L8 OR2M2 OR2M3 OR2M4 OR2M5 OR2M7 OR2T1 OR2T10 OR2T11 OR2T12 OR2T2 OR2T27 OR2T29 OR2T3 OR2T33 OR2T34 OR2T35 OR2T4 OR2T5 OR2T6 OR2T8 OR2W3 OR4F16 OR4F29 OR4F3 OR4F5 OR6F1 OR6K2 OR6K3 OR6K6 OR6N1 OR6N2 OR6P1 OR6Y1 ORC1 OSBPL9 OSCP1 OTUD3 OTUD7B OVGP1 OXCT2 P3H1 PABPC4 PACC1 PADI1 PADI2 PADI3 PADI4 PADI6 PAFAH2 PALMD PANK4 PAPPA2 PAQR6 PAQR7 PARK7 PARP1 PARS2 PATJ PAX7 PBX1 PBXIP1 PCNX2 PCP4L1 PCSK9 PDC PDE4B PDE4DIP PDIK1L PDPN PDZK1 PDZK1IP1 PEA15 PEAR1 PEF1 PER3 PERM1 PEX10 PEX11B PEX14 PEX19 PFDN2 PFKFB2 PGBD2 PGBD5 PGD PGLYRP3 PGLYRP4 PGM1 PHACTR4 PHC2 PHF13 PHGDH PHLDA3 PHTF1 PI4KB PIAS3 PIGC PIGK PIGM PIGR PIGV PIK3C2B PIK3CD PIK3R3 PINK1 PIP5K1A PITHD1 PKLR PKN2 PKP1 PLA2G2A PLA2G2C PLA2G2D PLA2G2E PLA2G2F PLA2G4A PLA2G5 PLCH2 PLD5 PLEKHA6 PLEKHG5 PLEKHM2 PLEKHN1 PLEKHO1 PLK3 PLOD1 PLPP3 PLPPR4 PLPPR5 PLXNA2 PM20D1 PMF1 PMF1-BGLAP PMVK PNRC2 PODN POGK POGZ POLR3C POLR3GL POMGNT1 POU2F1 POU3F1 POU5F1B PPCS PPFIA4 PPIAL4A PPIAL4C PPIAL4D PPIAL4E PPIAL4F PPIAL4G PPIE PPIH PPM1J PPOX PPP1R12B PPP1R15B PPP1R8 PPP2R5A PPT1 PRAMEF1 PRAMEF10 PRAMEF11 PRAMEF12 PRAMEF13 PRAMEF14 PRAMEF15 PRAMEF17 PRAMEF18 PRAMEF19 PRAMEF2 PRAMEF20 PRAMEF22 PRAMEF4 PRAMEF5 PRAMEF6 PRAMEF7 PRAMEF8 PRAMEF9 PRCC PRDM16 PRDM2 PRDX1 PRDX6 PRELP PRG4 PRKAA2 PRKAB2 PRKACB PRKCZ PRMT6 PROK1 PROX1 PRPF3 PRPF38A PRPF38B PRR9 PRRC2C PRRX1 PRSS38 PRUNE1 PRXL2B PSEN2 PSMA5 PSMB2 PSMB4 PSMD4 PSRC1 PTAFR PTBP2 PTCH2 PTGER3 PTGFR PTGFRN PTGS2 PTP4A2 PTPN14 PTPN22 PTPN7 PTPRC PTPRF PTPRU PUM1 PUSL1 PYCR2 PYGO2 PYHIN1 QSOX1 RAB13 RAB25 RAB29 RAB3B RAB3GAP2 RAB42 RAB4A RABGAP1L RABGGTB RABIF RAD54L RALGPS2 RAP1A RAP1GAP RASAL2 RASSF5 RAVER2 RBBP4 RBBP5 RBM15 RBM34 RBM8A RBMXL1 RBP7 RC3H1 RCAN3 RCC1 RCC2 RCOR3 RCSD1 RD3 REG4 REN RER1 RERE RFX5 RGL1 RGS1 RGS13 RGS16 RGS18 RGS2 RGS21 RGS4 RGS5 RGS7 RGS8 RGSL1 RHBDL2 RHBG RHCE RHD RHEX RHOC RHOU RIIAD1 RIMKLA RIMS3 RIT1 RLF RNASEL RNF11 RNF115 RNF186 RNF187 RNF19B RNF2 RNF207 RNF220 RNF223 RNPC3 RNPEP RO60 ROR1 RORC RPA2 RPAP2 RPE65 RPF1 RPL11 RPL22 RPL5 RPRD2 RPS27 RPS6KA1 RPS6KC1 RPS8 RPTN RRAGC RRP15 RSBN1 RSPO1 RSRP1 RTCA RUMY1 RUMY2 RUMY4 RUNX3 RUSC1 RWDD3 RXFP4 RXRG RYR2 S100A1 S100A10 S100A11 S100A12 S100A13 S100A14 S100A16 S100A2 S100A3 S100A4 S100A5 S100A6 S100A7 S100A7A S100A8 S100A9 S100PBP S1PR1 SAMD11 SAMD13 SASS6 SCAMP3 SCCPDH SCMH1 SCNM1 SCNN1D SCP2 SCYL3 SDC3 SDCCAG8 SDE2 SDF4 SDHB SDHC SEC16B SEC22B SELE SELENBP1 SELENON SELL SELP SEMA4A SEMA6C SERBP1 SERINC2 SERPINC1 SERTAD4 SESN2 SETDB1 SF3A3 SF3B4 SFN SFPQ SFT2D2 SGIP1 SH2D1B SH2D2A SH2D5 SH3BGRL3 SH3BP5L SH3GLB1 SHC1 SHCBP1L SHE SHISA4 SHISAL2A SIKE1 SIPA1L2 SKI SLAMF1 SLAMF6 SLAMF7 SLAMF8 SLAMF9 SLC16A1 SLC16A4 SLC19A2 SLC1A7 SLC22A15 SLC25A24 SLC25A33 SLC25A34 SLC25A44 SLC26A9 SLC27A3 SLC2A1 SLC2A5 SLC2A7 SLC30A1 SLC30A10 SLC30A2 SLC30A7 SLC35A3 SLC35D1 SLC35E2B SLC35F3 SLC39A1 SLC41A1 SLC44A3 SLC44A5 SLC45A1 SLC45A3 SLC50A1 SLC5A9 SLC60A1 SLC66A1 SLC6A17 SLC6A9 SLC71A1 SLC9A1 SLC9C2 SLFNL1 SMAP2 SMCP SMG5 SMG7 SMIM12 SMPDL3B SMYD2 SMYD3 SNAP47 SNAPIN SNIP1 SNRNP40 SNRPE SNX27 SNX7 SOAT1 SORT1 SOX13 SPAG17 SPATA17 SPATA21 SPATA45 SPATA46 SPATA6 SPEN SPMIP3 SPOCD1 SPRR1A SPRR1B SPRR2A SPRR2B SPRR2D SPRR2E SPRR2F SPRR2G SPRR3 SPRR4 SPRTN SPSB1 SPTA1 SRARP SRGAP2 SRGAP2B SRM SRP9 SRRM1 SRSF10 SRSF11 SRSF4 SSBP3 SSR2 SSU72 SSX2IP ST3GAL3 ST6GALNAC3 ST6GALNAC5 ST7L STIL STK40 STMN1 STPG1 STRIP1 STUM STX12 STX6 STXBP3 SUCO SUSD4 SV2A SVBP SWT1 SYCP1 SYDE2 SYF2 SYNC SYPL2 SYT11 SYT14 SYT2 SYT6 SYTL1 SZRD1 SZT2 TACSTD2 TADA1 TAF12 TAF13 TAF1A TAF5L TAFA3 TAGLN2 TAL1 TARBP1 TARDBP TARS2 TAS1R1 TAS1R2 TAS1R3 TATDN3 TBCE TBX15 TBX19 TCEA3 TCEANC2 TCHH TCHHL1 TDRD10 TDRD5 TDRKH TEDDM1 TEKT2 TENT5B TENT5C TESK2 TEX35 TEX38 TFAP2E TFB2M TGFB2 TGFBR3 THAP3 THBS3 THEM4 THEM5 THEMIS2 THRAP3 TIE1 TIMM17A TINAGL1 TIPE2 TIPRL TLCD4 TLCD4-RWDD3 TLR5 TM2D1 TMCC2 TMCO1 TMCO2 TMCO4 TMED5 TMEM125 TMEM167B TMEM183A TMEM200B TMEM201 TMEM222 TMEM234 TMEM240 TMEM278 TMEM35B TMEM39B TMEM50A TMEM51 TMEM52 TMEM53 TMEM54 TMEM59 TMEM61 TMEM63A TMEM69 TMEM79 TMEM81 TMEM82 TMEM9 TMOD4 TNFAIP8L2-SCNM1 TNFRSF14 TNFRSF18 TNFRSF1B TNFRSF25 TNFRSF4 TNFRSF8 TNFRSF9 TNFSF18 TNFSF4 TNN TNNI1 TNNI3K TNNT2 TNR TOE1 TOMM20 TOMM40L TOR1AIP1 TOR1AIP2 TOR3A TP53BP2 TP73 TPM3 TPR TPRG1L TRAF3IP3 TRAF5 TRAPPC3 TRIM11 TRIM17 TRIM33 TRIM45 TRIM46 TRIM58 TRIM62 TRIM63 TRIM67 TRIT1 TRMT13 TRMT1L TRNAU1AP TRNP1 TSACC TSEN15 TSHB TSLIG1 TSNAX TSPAN1 TSPAN2 TSSK3 TSTD1 TTC13 TTC22 TTC24 TTC34 TTC39A TTC4 TTF2 TTLL10 TTLL7 TUFT1 TUT4 TXLNA TXNDC12 TXNIP TYW3 UAP1 UBAP2L UBE2J2 UBE2Q1 UBE2T UBE2U UBE4B UBIAD1 UBL4B UBQLN4 UBR4 UBXN10 UBXN11 UCHL5 UCK2 UFC1 UHMK1 UQCRH UQCRHL URB2 UROD USF1 USH2A USP1 USP21 USP24 USP33 USP48 UTP11 UTP25 UTS2 VAMP3 VAMP4 VANGL1 VANGL2 VASH2 VAV3 VCAM1 VHLL VN1R5 VPS13D VPS45 VPS72 VSIG8 VTCN1 VWA1 VWA5B1 WARS2 WASF2 WDR26 WDR3 WDR47 WDR64 WDR77 WDTC1 WLS WNT2B WNT3A WNT4 WNT9A WRAP73 XCL1 XCL2 XKR8 XPR1 YARS1 YBX1 YIPF1 YOD1 YRDC YTHDF2 YY1AP1 ZBED6 ZBTB17 ZBTB18 ZBTB37 ZBTB40 ZBTB41 ZBTB48 ZBTB7B ZBTB8A ZBTB8B ZC3H11A ZC3H12A ZCCHC17 ZDHHC18 ZFP69 ZFP69B ZFYVE9 ZMPSTE24 ZMYM1 ZMYM4 ZMYM6 ZMYND12 ZNF124 ZNF281 ZNF326 ZNF362 ZNF436 ZNF496 ZNF593 ZNF644 ZNF648 ZNF669 ZNF670 ZNF672 ZNF678 ZNF683 ZNF684 ZNF687 ZNF691 ZNF692 ZNF695 ZNF697 ZNHIT6 ZP4 ZRANB2 ZSCAN20 ZSWIM5 ZYG11A ZYG11B ZZZ3

Column: 41588_2024_2014_MOESM3_ESM.xlsx-11Subgroup_enriched_27me3_peaks-overlap
Genes (2079): A1CF A2M A4GALT AACS AADAC ABAT ABCA12 ABCA13 ABCA4 ABCB1 ABCB5 ABCB7 ABCC12 ABCC4 ABCC9 ABCD1 ABCD2 ABCG2 ABHD1 ABHD15 ABHD16B ABHD6 ABI3BP ABLIM2 ABLIM3 ABTB3 ACACA ACE ACOX3 ACP3 ACRV1 ACSBG1 ACSL4 ACTN2 ACTR3C ACTRT1 ADA2 ADAM29 ADAM7 ADAMTS14 ADAMTS2 ADAMTS3 ADAMTSL1 ADAMTSL3 ADCY2 ADCY7 ADCY8 ADGRG1 ADGRG2 ADGRG6 ADGRL3 ADGRL4 AEBP1 AFAP1L2 AFF2 AFF3 AFP AGAP1 AGAP3 AGBL1 AGBL4 AGFG2 AGR3 AGTR2 AHNAK AJUBA AKAP13 AKAP14 AKR7L ALB ALDH1A1 ALDH1L1 ALK ALKAL1 ALLC ALOX5AP ALPK2 ALPL AMD1 AMER1 AMOTL2 AMPD2 AMTN ANGPT1 ANK3 ANKDD1A ANKRD13A ANKRD18A ANKRD2 ANKRD30A ANKRD30B ANKRD33B ANKRD44 ANKRD6 ANKS1B ANO2 ANO3 ANO4 ANXA1 ANXA10 ANXA13 ANXA2 AP1S2 AP1S3 AP3D1 AP5Z1 APBA2 APBB2 APELA APOH APOL4 APOOL APP APPL1 AQP7 AR ARAF ARAP2 ARAP3 AREG ARHGAP15 ARHGAP22 ARHGAP26 ARHGEF10 ARHGEF37 ARHGEF6 ARHGEF7 ARHGEF9 ARID1B ARID3A ARID5A ARID5B ARL13A ARL15 ARMCX1 ARMCX2 ARMCX4 ARMCX5-GPRASP2 ARPP21 ARRDC4 ARSD ARSF ARSG ARSH ASIC1 ASIC2 ASIC4 ASIC5 ASPHD2 ASPSCR1 ASS1 ASTN2 ASXL3 ASZ1 ATAD3B ATG101 ATOH8 ATP10B ATP10D ATP11A ATP11C ATP1B2 ATP1B4 ATP2B2 ATP2C1 ATP2C2 ATP6AP1 ATP6AP2 ATP7A ATP7B ATP8A2 ATP8B2 ATRN ATRNL1 ATRX ATXN7L1 AUTS2 B3GALT5 B4GALT1 B4GALT5 BAHD1 BBS9 BBX BCAR3 BCAS3 BCAT2 BCL2 BCOR BCORL1 BDH1 BEND2 BEND7 BEST1 BET1 BEX4 BFSP2 BGN BHLHA15 BICC1 BICDL1 BID BLOC1S3 BMAL1 BMAL2 BMF BMP6 BMP8A BMP8B BMPER BMPR1B BNC2 BOC BOLL BPIFB1 BRCC3 BRINP3 BRME1 BRWD3 BSG BST1 BTC BTLA BTRC C10orf71 C1QTNF6 C1orf159 C1orf198 C1orf87 C2CD4A C2orf80 C3orf70 C5orf46 C6 C6orf89 C7 C8A C8orf34 C9 CA12 CA13 CA14 CA2 CA3 CA4 CA5B CABCOCO1 CABLES1 CACNA1A CACNA1D CACNA1E CACNA1F CACNA1G CACNA2D1 CACNA2D3 CACNA2D4 CACNG5 CADPS CADPS2 CALB1 CALHM1 CALN1 CAMK1D CAMK2A CAMK2B CAMK2N1 CAMKMT CAMSAP3 CAMTA1 CAPN11 CAPN15 CARD14 CARMIL1 CARMIL3 CASK CASP7 CAST CAV1 CBFA2T3 CBLB CCDC120 CCDC122 CCDC13 CCDC136 CCDC144A CCDC172 CCDC178 CCDC188 CCDC22 CCDC33 CCDC39 CCDC40 CCDC73 CCDC85A CCDC85C CCNB3 CCND3 CCNQ CD164 CD164L2 CD200 CD300A CD36 CD5 CD72 CD99L2 CDC14C CDC42BPG CDH1 CDH10 CDH12 CDH18 CDH20 CDH23 CDH5 CDH6 CDHR2 CDKL5 CDKN2C CDON CECR2 CELA1 CELA3B CELF2 CELF4 CENPI CEP131 CEP170B CEP85L CETN1 CFAP144 CFAP161 CFAP47 CFAP91 CFH CFTR CGAS CHADL CHCHD3 CHCHD6 CHD3 CHD9 CHIC1 CHM CHMP4C CHN2 CHRDL1 CHRM3 CHRM4 CKB CLCN5 CLCNKB CLDN12 CLDN15 CLDN18 CLEC19A CLIC2 CLIP2 CLK1 CLMP CLNK CLTCL1 CLU CLVS2 CLYBL CMTM3 CMTM7 CMTM8 CNBD1 CNGA1 CNGB3 CNIH2 CNKSR2 CNNM1 CNR1 CNTN1 CNTN3 CNTN4 CNTN5 CNTN6 CNTNAP2 CNTNAP3 CNTNAP4 CNTNAP5 COG6 COL11A1 COL13A1 COL14A1 COL15A1 COL16A1 COL19A1 COL22A1 COL24A1 COL27A1 COL2A1 COL4A5 COL4A6 COLEC11 COLEC12 COMTD1 CORIN COX7B CPA5 CPA6 CPD CPEB2 CPEB3 CPEB4 CPM CPNE4 CPNE8 CPSF4L CRADD CRB1 CREB3L2 CREB5 CRIM1 CRISPLD2 CRX CSDC2 CSF3 CSH1 CSMD1 CSMD3 CSNK2A1 CSPG5 CT47A6 CTNNA2 CTNNA3 CTNND2 CTNS CTPS2 CTSZ CUL4B CUX1 CXADR CXCL14 CXCL2 CXCL3 CXXC4 CYBB CYBRD1 CYFIP1 CYLC1 CYP7A1 CYSLTR1 CYSTM1 CYYR1 DAB1 DAB2 DAB2IP DACH2 DAPK1 DCAF8L1 DCAF8L2 DCUN1D5 DCX DDX3X DENND1B DENND2B DGKH DGKI DHRS3 DIAPH2 DIAPH3 DIO2 DIPK1A DIPK2B DKC1 DLEC1 DLG2 DLG3 DLGAP1 DLGAP2 DMD DMP1 DNAAF11 DNAH1 DNAH17 DNAH5 DNAJC5B DNHD1 DNM3 DOC2B DOCK1 DOCK10 DOCK11 DOCK4 DOCK5 DOCK8 DOCK9 DOK2 DOK4 DOK6 DPF3 DPP6 DPPA4 DPY19L1 DPYD DRAXIN DRC1 DRC11 DSCAM DSCAML1 DSPP DTNA DUOX1 DUSP10 DUSP15 DUSP21 DUSP5 DUSP6 DUSP7 DYSF EBP ECE2 EDA EDA2R EDIL3 EDN2 EDNRB EEF2 EFCAB5 EFHC2 EFNB1 EGF EGFLAM EGFR EHBP1L1 EHD3 EHF EHHADH EIF2S3 EIF4G3 ELAVL3 ELAVL4 ELF3 ELK3 ELL2 ELN EMX1 ENDOU ENDOV ENG ENOX1 ENOX2 ENTPD7 ENTREP2 EOMES EP400 EPAS1 EPB41L1 EPB41L4B EPGN EPHA5 EPHA6 EPHA8 EPHB1 EPHB2 EPS8 ERBB4 ERC1 ERC2 EREG ERF ERI1 ERICH1 ESRP1 ESRRG ESX1 ETS2 ETV6 EVC EVC2 EVI5L EXD3 EXOC3L1 EXOC4 EXOC6 EXOC7 EXT1 EYA1 EYA2 F13A1 F2 F8 F9 FAAH2 FAIM2 FAM110A FAM110D FAM114A1 FAM120C FAM131C FAM13C FAM151B FAM163A FAM169A FAM174B FAM178B FAM199X FAM204A FAM20A FAM20C FAM221A FAM222A FAM227A FAM3A FAM47A FAM47B FAM47C FAM50A FAM53A FAM78A FAM9B FAM9C FANCB FAR2 FAS FAT3 FAT4 FBLN1 FBN2 FBN3 FBP1 FBP2 FBXL7 FBXO28 FBXW4 FBXW8 FER1L6 FEZ1 FEZ2 FGD1 FGD3 FGD5 FGF12 FGF13 FGF14 FGF2 FGF23 FGF9 FGGY FGR FHIP2A FHIT FKBP6 FLNC FLVCR2 FMO4 FMR1 FMR1NB FNDC1 FOLH1 FOXK1 FOXN4 FOXP1 FOXP2 FOXP3 FOXS1 FPGS FRAS1 FREM3 FRMD4A FRMD5 FRMPD1 FRMPD4 FRRS1L FSIP1 FSTL5 FTCD FTHL17 FTSJ1 FUNDC1 FUNDC2 FUT8 FUT9 FYB1 GAA GAB2 GABRA1 GABRA3 GABRA4 GABRB1 GABRG2 GABRR3 GADL1 GALNS GALNT18 GALNT3 GALNTL6 GALT GAS1 GAS7 GATD3 GC GCNT2 GDE1 GDI1 GDPD5 GEMIN8 GFAP GHR GIPC2 GK GLDC GLIPR1 GLRA1 GLRA2 GLRA3 GLT1D1 GLT8D2 GLUD2 GMDS GNA14 GNAQ GNAS GNL3L GOLGA7B GOLIM4 GP1BA GPAT2 GPATCH2 GPBAR1 GPC3 GPC4 GPC6 GPD1L GPHN GPIHBP1 GPKOW GPM6B GPR149 GPR161 GPR173 GPR174 GPR180 GPR31 GPR35 GPR37L1 GPR63 GPR85 GRAMD1B GRB14 GRHL1 GRIA1 GRIA3 GRID1 GRID2 GRIK2 GRIK4 GRIN2A GRIN2B GRIP2 GRIPAP1 GRK5 GRM4 GRM5 GRM7 GRM8 GRXCR1 GSTCD GSTT4 GUCA1C GUCY2D GUCY2F GULP1 GXYLT2 GYG2 GYPA GYPC GYPE HACD2 HACL2 HAPLN1 HDAC1 HDAC6 HDAC8 HDAC9 HDLBP HDX HECW1 HECW2 HERC3 HERC5 HERC6 HEY1 HGF HHAT HIVEP2 HIVEP3 HK1 HKDC1 HLCS HLF HMGB3 HMGCLL1 HMGN5 HNF4G HOMER1 HOOK1 HPCA HPCAL1 HPRT1 HPSE2 HRCT1 HS6ST2 HSBP1L1 HSD17B1 HTATIP2 HTN1 HTR2C HTR5A HTR7 HUWE1 HYAL4 HYCC1 IBSP IDS IFI16 IGF1 IGF1R IGFALS IGFBP5 IGFBP6 IGLL5 IGSF1 IGSF10 IGSF21 IKBKE IL13RA1 IL13RA2 IL15 IL16 IL17D IL17RD IL1RAPL1 IL1RAPL2 IL31RA IL6ST ILDR2 INHBB INHBE INPP4B INPP5A INPP5D INTS6L IQCF1 IQCF6 IQCH IQSEC1 IQSEC3 IQUB IRF2BPL IRS2 IRS4 ISG20 ISYNA1 ITGA11 ITGA9 ITGB5 ITGBL1 ITM2A ITPR1 JADE3 JAKMIP1 JAZF1 JUP KALRN KANK1 KAZN KCMF1 KCNA10 KCNA5 KCNB2 KCNC2 KCNC4 KCND2 KCND3 KCNH1 KCNH5 KCNIP4 KCNJ16 KCNJ3 KCNJ4 KCNJ6 KCNJ8 KCNK10 KCNK9 KCNMA1 KCNN3 KCNT2 KCP KCTD8 KDM4C KDM5D KIAA0040 KIAA1210 KIAA1217 KIAA1549 KIAA1755 KIF12 KIF13A KIF16B KIF17 KIF1A KIF21B KIF25 KIF26B KIF4A KIF5A KIF5C KIFC2 KIRREL1 KIRREL3 KITLG KLC1 KLC2 KLF3 KLF8 KLHL15 KLHL29 KLHL32 KLHL34 KLHL4 KLKB1 KLRC1 KLRC3 KRABD4 KRTAP11-1 KRTAP21-1 KRTAP21-2 KRTAP21-3 KRTAP4-7 KRTAP4-8 KRTAP6-2 KRTAP8-1 KSR2 L1TD1 LAMA3 LAMA5 LAMB2 LAMC2 LAMP2 LANCL3 LAPTM4B LARGE1 LARP6 LAS1L LAT2 LATS2 LDHA LDLRAD4 LDOC1 LEF1 LEMD2 LETM2 LGALS1 LGALS12 LGR4 LHFPL1 LHFPL2 LHX2 LHX4 LIN28B LIN7A LINGO1 LINGO2 LIPC LITAF LMBR1 LMOD1 LMX1A LPAR1 LPAR4 LRCH2 LRMDA LRP1 LRP10 LRP1B LRP2 LRP4 LRRC1 LRRC31 LRRC55 LRRC7 LRRC74B LRRC75A LRRCC1 LRRIQ1 LRRK1 LRRK2 LRRTM4 LUZP2 LUZP4 LYL1 M1AP MAB21L3 MACROD1 MAD1L1 MAD2L2 MAFF MAGEA11 MAGEB10 MAGEB16 MAGEB18 MAGEB3 MAGEB5 MAGEB6 MAGEC2 MAGEC3 MAGED1 MAGEE1 MAGEE2 MAGI1 MAGI2 MAGI3 MAGIX MAGT1 MALL MAMDC4 MAML2 MAMLD1 MAN1A2 MAN2A1 MAN2B2 MAOA MAP1LC3C MAP2K5 MAP3K1 MAP3K12 MAP3K13 MAP3K9 MAPK11 MAPK12 MAPK13 MAPKAP1 MAPKAPK2 MAPRE2 MARCHF1 MARCHF10 MARK1 MAST4 MB21D2 MBNL1 MBNL3 MBP MBTPS2 MCF2 MCF2L MCF2L2 MCMDC2 MCOLN2 MCTP1 MCTS1 MCU MCUB MDFIC MDGA2 MECOM MED12L MEF2C MEGF11 MEIS1 MEPE MFAP2 MFRP MGAT4C MICAL1 MICAL2 MICALL1 MICU3 MID1 MID1IP1 MID2 MIF4GD MILR1 MIMS1 MITF MKNK2 MLLT3 MLN MME MMGT1 MMP10 MMP12 MMP13 MMP15 MMP2 MMP28 MMS22L MND1 MOB2 MOBP MORC1 MORC2 MORC4 MOSPD1 MOSPD2 MPP1 MPPED2 MRAS MROH2B MSANTD4 MSI2 MSRA MSRB3 MT4 MTCL1 MTHFD1L MTHFD2L MTM1 MTMR1 MTMR11 MTMR8 MTOR MUC1 MUC7 MUSK MXRA5 MYBPC1 MYBPC3 MYBPHL MYEOV MYF5 MYF6 MYH7 MYL1 MYL10 MYL9 MYLK MYLK3 MYO10 MYO15A MYO16 MYO1B MYO1D MYO1E MYO5B MYOZ2 MYOZ3 MYPN MYRIP MYT1 MYT1L NAALAD2 NAB1 NADK NAGLU NALCN NALF1 NALF2 NAV2 NBDY NBEA NBEAL2 NBPF14 NBPF20 NBPF3 NCAM2 NCEH1 NCF2 NCKAP5 NDP NDRG2 NDRG4 NDST3 NDUFAF4 NEBL NECAB3 NECTIN1 NEDD4L NEGR1 NEK6 NEK7 NET1 NETO2 NEXMIF NEXN NFASC NFIA NFIL3 NFKBIZ NGEF NHSL1 NHSL2 NIBAN1 NID1 NIM1K NKAIN1 NKRF NLRC3 NLRC5 NME9 NMNAT2 NOL4 NOS1AP NOS3 NOTCH2 NOX3 NOX4 NPR3 NPTXR NPVF NR1H4 NR3C2 NR4A1 NRCAM NRG1 NRG2 NRG3 NRK NRN1 NRP2 NRXN2 NRXN3 NSDHL NSMF NSUN7 NTM NTN1 NTN4 NTRK2 NTRK3 NUDT11 NUDT4 NUP62CL NWD2 NXN NXNL2 NXPH1 NXPH4 NXT2 NYNRIN OCRL OLFM2 OLIG1 ONECUT1 OPCML OPHN1 OPN1LW OPRD1 OPRK1 OR13G1 OR1C1 OR51V1 OR5AC2 OR5D16 OR5K4 OR6F1 OR8H1 OSBP2 OSTM1 OTC OTUD5 OXR1 P2RX3 P2RY10 P4HA2 PABIR2 PABIR3 PABPC1L PABPC5 PAK3 PAK5 PALM2AKAP2 PAPLN PAQR9 PARD3 PARD3B PARD6B PARP9 PATJ PAWR PBDC1 PBX1 PBX3 PBXIP1 PC PCBP3 PCDH11X PCDH12 PCDH15 PCDH19 PCDH7 PCDH9 PCDHB2 PCDHGA1 PCED1B PCGF5 PCLO PCOLCE2 PCSK2 PCSK5 PDE1A PDE2A PDE3A PDE4B PDE4D PDE6A PDE8B PDE9A PDGFRB PDIA5 PDLIM3 PDLIM4 PDLIM5 PDPN PDXK PDZD2 PDZRN3 PDZRN4 PECR PER1 PEX11G PEX5L PFKFB1 PFKFB3 PGCKA1 PGK1 PGR PGRMC1 PHC2 PHEX PHF6 PHF8 PHIP PHLPP1 PIEZO1 PIEZO2 PIGR PIGZ PIK3C2G PIK3R1 PIN4 PIP4P2 PIP5K1C PITPNC1 PITPNM2 PIWIL2 PIWIL3 PJA1 PKD1L1 PKD1L3 PKD2L2 PKHD1 PKIA PLA2G2E PLA2G4A PLA2G4F PLA2G6 PLAAT3 PLAAT5 PLAC1 PLAT PLB1 PLBD2 PLCB1 PLCB4 PLCD3 PLCE1 PLCL1 PLCXD3 PLD1 PLD5 PLD6 PLEK2 PLEKHB1 PLEKHG1 PLEKHG2 PLIN3 PLPP4 PLPPR4 PLS3 PLTP PLXDC1 PLXNA1 PLXNA2 PLXNA3 PLXNA4 PLXNB3 PLXNC1 PLXND1 PMAIP1 PNLIP PNLIPRP3 PNMA3 PNPLA3 PNPLA4 PODXL POF1B POTEF POU3F2 POU3F4 POU4F2 POU6F2 PPARGC1A PPARGC1B PPDPFL PPEF1 PPFIA2 PPFIA3 PPFIA4 PPP1R2C PPP1R3A PPP1R3F PPP1R42 PPP2R2A PPP2R2C PPP2R5A PPP4R3C PRAM1 PRDM2 PRICKLE4 PRIMA1 PRKAG2 PRKAR1B PRKCA PRKCB PRKCE PRKD1 PRKG2 PRKN PRLR PRMT8 PRODH PROKR2 PRPF40B PRPS1 PRPS1L1 PRR32 PRRG1 PRRG4 PRSS12 PRUNE2 PSMB1 PSTPIP1 PTCH2 PTCHD1 PTCHD4 PTER PTGER2 PTGFR PTGFRN PTGS2 PTH2R PTPN14 PTPRC PTPRD PTPRG PTPRK PTPRN2 PTPRQ PTPRR PTPRU PTPRZ1 PWWP3B PXDNL PXN PYROXD2 QRFPR QSOX1 QTGAL RAB11FIP3 RAB19 RAB31 RAB34 RAB39B RAB3IL1 RAB3IP RAB40A RAB40AL RAB8B RAD18 RADX RAI2 RALGDS RALGPS2 RALYL RAP2C RARA RARB RASD1 RASGRF1 RASIP1 RASSF5 RASSF6 RASSF9 RBBP6 RBFOX1 RBFOX2 RBM20 RBM3 RBM38 RBM41 RBM47 RBMX RBMX2 RCAN2 REEP1 REL REPS2 REST RFNG RFTN1 RFX8 RGL1 RGS13 RGS20 RGS6 RGS7BP RGS9 RGS9BP RHCG RHOJ RHOQ RHOXF1 RILPL1 RILPL2 RIMKLA RIN3 RINL RIPOR1 RIPOR2 RLBP1 RLIM RNF112 RNF122 RNF128 RNF135 RNF152 RNF220 RNF24 RNH1 ROBO1 ROBO2 ROR1 ROR2 RORA RORC RP1 RP2 RPEL1 RPGRIP1 RPL38 RPN2 RPS6KA2 RPS6KA6 RRAGB RRAGD RREB1 RS1 RSPO2 RSRC1 RSRP1 RSU1 RTL3 RTL4 RTL8A RTL8B RTL8C RTN1 RUBCN RUNX1 RUNX1T1 RUVBL1 RXFP1 RYR2 SAMD3 SAMD7 SAMSN1 SATL1 SAXO4 SAXO5 SBNO2 SCEL SCFD2 SCG5 SCGB1A1 SCGN SCML2 SCN3B SCN9A SCNN1B SCPEP1 SDC3 SDK1 SEC24D SEMA3A SEMA3D SEMA5B SEMA6A SEPTIN6 SEPTIN9 SERINC2 SERP2 SERPINA7 SERPINE2 SERPINF1 SERPINI1 SERTM2 SETBP1 SEZ6 SGCE SGCG SGCZ SGK1 SGK2 SGSM1 SH2D1A SH2D3C SH3BGRL SH3BP1 SH3KBP1 SH3PXD2A SH3RF3 SHANK2 SHB SHC1 SHCBP1L SHISAL2B SHQ1 SHROOM2 SHROOM4 SHTN1 SIAH1 SIAH2 SIGLEC15 SIL1 SIM1 SIPA1L2 SKIDA1 SLC13A1 SLC13A3 SLC14A1 SLC14A2 SLC16A2 SLC16A7 SLC17A8 SLC22A1 SLC22A15 SLC22A23 SLC25A10 SLC25A14 SLC25A19 SLC25A26 SLC25A43 SLC26A9 SLC28A1 SLC29A1 SLC29A3 SLC2A3 SLC2A9 SLC30A10 SLC30A8 SLC35D4 SLC35F1 SLC35F2 SLC38A1 SLC38A10 SLC38A2 SLC38A6 SLC43A2 SLC44A5 SLC45A1 SLC4A2 SLC4A3 SLC4A8 SLC5A11 SLC5A8 SLC66A3 SLC6A15 SLC6A2 SLC6A6 SLC6A8 SLC7A13 SLC9A6 SLC9A7 SLC9C1 SLCO1A2 SLCO1C1 SLCO2B1 SLCO3A1 SLCO5A1 SLIT3 SLITRK3 SLITRK4 SMAD3 SMAP2 SMARCA1 SMC1A SMIM10L2A SMIM30 SMIM31 SMIM9 SMO SMOX SMPX SMS SMTN SMTNL1 SMYD3 SNED1 SNTG1 SNTG2 SNX29 SNX9 SOAT2 SORBS1 SORBS2 SORCS3 SORL1 SOWAHD SOX14 SPAG1 SPAG16 SPAG6 SPAM1 SPANXC SPANXN1 SPANXN3 SPANXN4 SPARC SPART SPATA13 SPATA16 SPATA20 SPATA21 SPATA31C1 SPATA31C2 SPATC1L SPECC1 SPHK1 SPIC SPIN2A SPIN2B SPIN3 SPIN4 SPINK14 SPINK5 SPNS2 SPOCK1 SPOCK3 SPP1 SPTB SPTBN1 SPTLC2 SPTSSB SRGAP1 SSC4D ST18 ST3GAL3 ST3GAL5 ST6GALNAC2 ST6GALNAC3 ST6GALNAC6 ST7 ST8SIA1 ST8SIA2 ST8SIA5 STAB1 STAC STAG2 STAMBPL1 STARD13 STARD8 STATH STEEP1 STK32B STOM STOX2 STRA6 STRIT1 STS STX18 SUCNR1 SUFU SUGCT SULF1 SULT1A1 SULT1E1 SULT2A1 SUPT20HL1 SUPT20HL2 SUSD3 SUV39H1 SV2A SV2C SVEP1 SWAP70 SYAP1 SYBU SYDE2 SYN1 SYN2 SYNJ2 SYNM SYNPO2 SYNPO2L SYT1 SYT14 SYT17 SYT7 SYTL4 TAB3 TACC2 TAF3 TAF9B TAFA2 TAFA5 TAMALIN TAOK1 TAOK3 TASL TBC1D1 TBC1D10A TBC1D14 TBC1D23 TBC1D25 TBC1D26 TBC1D2B TBC1D3H TBL1X TBL2 TBX22 TC2N TCEAL4 TCERG1L TCF7L1 TCF7L2 TCIRG1 TDRD5 TEF TENM1 TENM2 TENM3 TENM4 TENT5D TES TESK2 TEX11 TEX13B TEX13C TEX14 TEX15 TEX29 TFCP2L1 TFDP3 TFE3 TFEB TFEC TGFB1 TGFBI TGIF2LX THBS2 THEM4 THEMIS2 THOC2 THSD4 TIAM2 TICAM1 TIMM10 TIMP2 TINCR TKTL2 TLE4 TLL2 TLR6 TM4SF18 TMC3 TMC5 TMCC3 TMEFF2 TMEM120B TMEM123 TMEM130 TMEM132B TMEM132C TMEM132D TMEM164 TMEM178B TMEM185A TMEM217 TMEM225 TMEM26 TMEM273 TMEM47 TMEM63A TMEM64 TMEM74 TMEM91 TMEM98 TMIE TMLHE TMPRSS11B TMPRSS15 TMPRSS9 TMSB15B TMSB4X TMTC2 TNFRSF11A TNIK TNK2 TNMD TNNC2 TOMM22 TOX TP53I11 TP73 TPH2 TPK1 TPO TPTE2 TRAFD1 TRAM2 TRAT1 TRERF1 TRHDE TRHR TRIM14 TRIM43 TRIM43B TRIM51 TRIM58 TRIM71 TRIOBP TRMT2B TRO TRPA1 TRPC3 TRPC5 TRPC6 TRPC7 TRPM3 TRPM6 TRPM8 TRPV4 TSC22D3 TSEN2 TSLIG1 TSPAN18 TSPAN19 TSPAN33 TSPAN7 TSPAN8 TSPAN9 TSPEAR TST TTBK1 TTC14 TTC29 TTC5 TTLL2 TUSC3 TWIST2 TXK TXLNG TXNDC2 TXNRD2 TYR UBA1 UBAP2 UBASH3A UBASH3B UBE2NL UBE3D UBQLN2 UBTD1 ULK4 UMAD1 UNC13C UNC5C UNC5D UNC93A UPF3B UPRT USP18 USP2 USP28 USP51 USP53 USP9X UTP20 VASH2 VAT1L VBP1 VCAM1 VCAN VCX VCX2 VCX3A VEGFA VEGFC VGLL3 VIL1 VMA21 VPS13B VPS41 VPS53 VRK1 VSIG1 VSTM4 VWA2 VWC2L WDFY4 WDR1 WDR13 WDR44 WDR45 WDR49 WDR64 WDR7 WDR72 WDR87 WFS1 WIPI1 WNK3 WNT2B WNT5A WSB1 WSCD2 WWC3 WWOX WWTR1 XG XIAP XIRP2 XK XKR9 XXYLT1 XYLT2 YAP1 YIPF6 YIPF7 YWHAG ZBTB16 ZBTB21 ZBTB38 ZBTB7C ZC3H12D ZC3HAV1 ZC4H2 ZDHHC14 ZDHHC15 ZDHHC9 ZFHX3 ZFP36L1 ZFYVE28 ZIC3 ZMAT1 ZMAT4 ZMIZ2 ZNF114 ZNF157 ZNF185 ZNF215 ZNF275 ZNF277 ZNF280C ZNF280D ZNF365 ZNF385C ZNF41 ZNF449 ZNF516 ZNF521 ZNF648 ZNF652 ZNF674 ZNF703 ZNF711 ZNF75D ZNF777 ZNF804A ZNF81 ZNF837 ZNF843 ZSCAN5A ZXDA ZXDB
